Paper: PMC4054009
Source: Rummagene, which extracts columns of genes from supplementary tables. Genes are given as human symbols even where the study used another organism, and not in the table's order.

Column: gb-2013-14-2-r12-S8.XLSX-Table_S10-Unnamed_1
Caption: which 6 were detected in both cell lines (Figure 4a; Table 2; Additional file **8**)  Additional file 8Tables S10 and S11. Table S10: fusion transcripts detected by SOAPfuse and deFuse in two bladder cancer cell lines. Table S11: primers and Sanger sequences of confirmed fusions in two bladder cancer cell lines  Click here for file
Genes (10): AGPAT3, BDKRB2, CASTOR2, CLN6, CTBS, HADHB, POLA2, PSMD8, TIAM1, UTP4

Column: gb-2013-14-2-r12-S8.XLSX-Table_S10-Unnamed_4
Genes (11): ATP5PO, BDKRB1, CALML4, CDC42EP2, GNG5, GTF2I, LRRC57, PDXK, RBKS, SIPA1L3, TANGO6

Column: gb-2013-14-2-r12-S8.XLSX-Table_S11-Unnamed_4
Genes (10): ATP5PO, BDKRB1, CALML4, CDC42EP2, GNG5, GTF2I, LRRC57, RBKS, SIPA1L3, TANGO6

Column: gb-2013-14-2-r12-S5.XLSX-Table_S4-Unnamed_2; gb-2013-14-2-r12-S1.XLSX-Table_S1-Unnamed_2
Caption: which contains approximately 111 million paired-end reads, SOAPfuse consumed the least CPU time (approximately **5**)  Additional file 5Table S4 - detection screen of six tools on two previous study datasets  Click here for file
Genes (39): ACACA, ANKHD1, ARFGEF2, BAG6, BCAS4, BCR, BSG, CCDC85C, CCT3, CPNE1, CSE1L, CYTH1, DHX35, DIDO1, GCN1, GLB1, GNA12, KCTD2, LAMP1, NFS1, NOTCH1, NUP214, PARP1, PPP1R12A, RAB22A, RARA, RB1, RECK, RPS6KB1, SCAMP2, SKA2, SLC12A7, STARD3, SUMF1, TATDN1, TBC1D31, TMEM8B, VAPB, ZMYND8

Column: gb-2013-14-2-r12-S5.XLSX-Table_S4-Unnamed_5; gb-2013-14-2-r12-S1.XLSX-Table_S1-Unnamed_5
Genes (39): AAMDC, ABL1, ALX3, ARHGEF12, BCAS3, CEP250, CMTM7, CYSTM1, DOK5, EIF3H, GSDMB, IKZF3, ITCH, ITM2B, LRRFIP2, MCF2L, MIXL1, MYO19, MYO9B, NFIX, NUP214, PCDH1, PI3, PKIA, PLA2G1B, PREX1, SEPTIN10, SETD3, SHANK2, SLC44A4, SNF8, STAC2, SULF2, TLN1, TTI1, VMP1, WDR72, XKR3, ZNF704

Column: gb-2013-14-2-r12-S7.XLSX-Table_S9-Unnamed_4
Caption: from human embryonic stem cells, which was also used as background data by FusionMap [2**7**]  Additional file 7Tables S8 and S9. Table S8: TP and FP rates of SOAPfuse, deFuse and TopHat-Fusion based on simulated datasets. Table S9: detailed information on the simulated fusion events detected by SOAPfuse, deFuse and TopHat-Fusion  Click here for file
Genes (142): ACSM2A, ACTN2, ACVR1, ADPGK, AKT1, AMT, ANXA3, AP3S1, ARHGAP8, ARMC6, ATF3, ATPSCKMT, BBS7, BIVM, BRINP3, CACNG5, CAMSAP1, CASP3, CBX6, CCN5, CDC42EP1, CEACAM4, CHIA, CLCN5, CLCN6, CNGA4, COX5B, CSHL1, CYLC2, CYP4F8, DISP1, DNLZ, ELOVL4, EPHA1, EPN2, ETF1, FAM78B, FHIP1A, FHL1, FLYWCH1, FUZ, G6PD, GALNT3, GAN, GBGT1, GBP5, GBP7, GRIN3B, GRPEL1, GUCA1A, HAPLN4, HBS1L, HOXC6, HP1BP3, HTR4, IARS2, ICAM1, ING4, INO80E, ITGB1BP1, KCND3, KCTD1, KPNA6, LMLN, MAGOH, MAPDA, MARK3, MCF2L2, MIER1, MIER3, MLXIP, MSH6, MT1A, MTFR2, MTMR8, MUC3A, MVK, MYO5A, NECAP2, NEDD9, NEK4, NFASC, NOB1, NPTX2, OGDH, ORC2, OTUD3, PAOX, PCGF1, PDE9A, PHACTR4, PIGT, PIK3R2, POLR2C, PPARGC1B, PPIC, PTPRN, PTRH2, RAD54L2, RASA1, RBM4, RELL2, RFC5, RGL4, RGPD1, RGS1, ROCK2, RORC, RP1, SAC3D1, SCARA5, SH3RF3, SHISA6, SLC17A1, SLC25A51, SPNS3, SRSF5, SUPT3H, SV2A, SYNJ2, SYTL1, TAC1, TACR1, TAOK1, TAOK3, TBC1D2B, TBCCD1, THAP8, TIMM17A, TM2D3, TREX2, UBA1, UBQLN4, UNC5B, UPF2, WNT7A, XAGE2, ZC3H12D, ZFTRAF1, ZKSCAN1, ZNF3, ZUP1

Column: gb-2013-14-2-r12-S6.XLSX-Table_S6-Unnamed_4; gb-2013-14-2-r12-S6.XLSX-Table_S7-Unnamed_1
Caption: simulated fusions with nine different expression levels (5- to 200-fold; Additional files 3 and **6**)  Additional file 6Tables S5, S6 and S7. Table S5: detailed information on simulated RNA-Seq reads. Table S6: list of 150 simulated fusion events. Table S7: number of fusion-supporting reads for each fusion event  Click here for file
Genes (150): ACSM2A, ACTN2, ACVR1, ADPGK, AKT1, AMT, ANAPC5, ANXA3, AP3S1, ARHGAP8, ARMC6, ATF3, ATPSCKMT, BBS7, BIVM, BRINP3, CACNG5, CALML6, CAMSAP1, CASP3, CBX6, CCN5, CDC42EP1, CEACAM4, CHIA, CLCN5, CLCN6, CNGA4, COX5B, CSHL1, CYLC2, CYP4F8, DISP1, DNLZ, ELOVL4, EPHA1, EPN2, ETF1, FAM78B, FHIP1A, FHL1, FLYWCH1, FUZ, G6PD, GALNT3, GAN, GBGT1, GBP5, GBP7, GRIN3B, GRPEL1, GUCA1A, HAPLN4, HBS1L, HOXC6, HP1BP3, HTR4, IARS2, ICAM1, ING4, INO80E, ITGB1BP1, KCND3, KCTD1, KPNA6, LMLN, LNX2, LRRC37A2, MAGEB1, MAGOH, MAPDA, MARK3, MCF2L2, MIER1, MIER3, MLXIP, MSH6, MT1A, MTFR2, MTMR8, MUC3A, MVK, MYO5A, NECAP2, NEDD9, NEK4, NFASC, NOB1, NPTX2, OGDH, ORC2, OTUD3, PAOX, PCGF1, PDE9A, PDLIM5, PHACTR4, PIGT, PIK3R2, POLR2C, PPARGC1B, PPIC, PTPRN, PTRH2, RAD54L2, RASA1, RBM4, RELL2, RFC5, RGL4, RGPD1, RGS1, ROCK2, RORC, RP1, SAC3D1, SCARA5, SH3RF3, SHISA6, SLC16A9, SLC17A1, SLC25A51, SPNS3, SRSF5, SUPT3H, SV2A, SYNJ2, SYTL1, TAC1, TACR1, TAOK1, TAOK3, TBC1D2B, TBCCD1, THAP8, TIMM17A, TM2D3, TMC6, TREX2, UBA1, UBQLN4, UNC5B, UPF2, WNT7A, XAGE2, ZC3H12D, ZFTRAF1, ZKSCAN1, ZNF3, ZUP1
